Paper: PMC3800496
Gene lists read by software from the paper's tables and supplementary files (Rummagene). Names were converted to human gene symbols, whatever the organism studied; row order is not kept.

Column: cb400430t_si_003.xls-Sheet1_-_Table_1-Unnamed_0; cb400430t_si_002.xls-Sheet1-Structure
Caption: cb400430t_si_003.xls
Genes (349): GRK7, BMPR1B, TGFBR2, AKT2, MATK, CDKL3, SLK, TNNI3K, CDKL1, DCLK2, ACVRL1, SGK1, CLK3, ABL2, RIOK3, CSNK1G1, MAP2K5, MAPK3, RET, CDK11B, NEK9, MAK, NEK3, MAP3K9, CDK15, TESK1, DAPK2, INSRR, TNK2, SGK3, IRAK3, PIP5K1C, PDGFRA, TNIK, OSR1, PAK6, CDK11A, COQ8B, PHKG1, PLK3, CDK5, NEK5, HASPIN, DYRK1B, PRKCH, MAP3K10, PLK1, GRK1, MAP4K2, MET, DMPK, VRK2, FER, PIK3C2G, NEK2, MAPKAPK5, ERN1, TRPM6, ITK, TXK, BMP2K, TIE1, CDK17, NTRK1, STK36, TAOK2, PAK3, CDK9, MKNK1, DYRK2, RPS6KB1, PLK2, FGFR1, CSF1R, RAF1, LATS1, PDGFRB, PRKG1, DAPK3, CSNK2A1, STK33, CHUK, TAOK1, MELK, PRKCQ, ACVR1B, ROCK1, NUAK1, PDPK1, AKT3, BTK, EPHB2, FRK, TYRO3, STK10, PIK3CD, CHEK1, HIPK1, PIK3C2B, PAK1, NTRK2, ULK1, MST1, LATS2, MYLK4, SIK2, CLK2, MAPK1, PHKG2, PIM1, HIPK3, ERBB2, RIPK2, NIM1K, CSNK1A1L, MYLK, PAK2, PIP4K2C, TLK2, MAPK8, FLT4, MAP3K6, MYLK2, SBK1, MAP3K19, TAOK3, STK32C, CDKL2, CAMK1G, SYK, PIK3CA, IRAK1, EPHB4, TEK, IKBKE, EPHA7, CDK14, MAP2K3, CSNK1D, PRKCI, DDR2, MYO3A, PKMYT1, PIK3CG, TNK1, SRPK2, EPHB6, KDR, NEK7, FYN, MAP2K2, BMX, TTK, PI4KB, RIPK4, CDK18, NLK, STK17A, EIF2AK2, MAP2K1, MAP3K15, MARK1, STK17B, MAP3K4, CAMK2B, ULK3, CAMK4, PRKD2, KIT, MTOR, EPHA6, STK3, EPHA8, NTRK3, AXL, MAP3K1, MAPK9, MAP3K5, CDK13, CIT, CSNK1E, NEK6, CDK2, GRK4, FES, PRKD3, LRRK2, DCLK1, CDC42BPA, CDK8, EPHA4, FLT1, BUB1, EPHA3, CAMK1, ZAP70, AURKA, HCK, AAK1, CDKL5, MAP3K2, CAMKK2, PRKG2, RIPK1, DYRK1A, SRC, MAP2K6, SRMS, STK39, CAMK2D, LYN, SRPK1, STK32A, FGR, EGFR, STK11, MST1R, GSK3A, EPHA1, TGFBR1, DAPK1, MAP4K3, DDR1, PIP5K1A, WEE2, HUNK, MINK1, STK32B, IRAK4, BMPR1A, STK16, GAK, CDC42BPG, PRKD1, SRPK3, CSNK1G2, PRKCD, NEK11, WNK3, EPHB1, SNRK, TLK1, AURKC, ROS1, WEE1, LCK, CAMK2A, MAP4K4, AKT1, PLK4, INSR, STK26, MAP3K20, NUAK2, COQ8A, CAMKK1, IKBKB, MKNK2, CLK1, MAP2K4, MAST1, CASK, PKN1, PRKCE, CAMK1D, BMPR2, PRKX, TSSK1B, ERBB3, EPHA2, LIMK2, CAMK2G, RIOK2, EPHA5, STK25, FGFR4, PKN2, STK24, MYO3B, PIM2, NEK4, MARK2, ACVR1, PIK3CB, MAPKAPK2, ROCK2, IGF1R, HIPK4, BRSK2, PIM3, TEC, PIP4K2B, GSK3B, CSK, DCLK3, BRSK1, MAP2K7, WNK1, HIPK2, FLT3, PTK2, PTK6, RIOK1, CSNK2A2, LTK, MAP3K11, MARK4, CDC42BPB, MAP3K3, EPHB3, FGFR2, SIK3, BLK, CSNK1A1, ACVR2A, CHEK2, DSTYK, MUSK, AURKB, MAPK15, ALK, CSNK1G3, FGFR3, ERBB4, ACVR2B, BRAF, CLK4, LIMK1, STK35, CDK3, MERTK, STK38L, PTK2B, EIF2AK1, PAK4, CDK7, MAPK10, MAPK7, MARK3, NEK1, TBK1, ANKK1, ULK2, MAP3K13, MAP4K5, PAK5, MAP4K1, CDK16, CILK1
